Paper: PMC12308996
Gene lists read by software from the paper's tables and supplementary files (Rummagene). Names were converted to human gene symbols, whatever the organism studied; row order is not kept.

Column: 12913_2025_13157_MOESM1_ESM.pdf-3-S_N
Genes (6): C5, C6, C7, C4A, C2, C3
